Paper: PMC9020740
Gene lists read by software from the paper's tables and supplementary files (Rummagene). Names were converted to human gene symbols, whatever the organism studied; row order is not kept.

Column: ppat.1010353.s007.xlsx-Filtered-Unnamed_4
Caption: only in infected cells (24 hpi), and 61 seen in both (Fig 2A and **S1 Table**)  BioID hits linking NS2 to chromatin organization and mRNA processing.The table presents 122 NS2-binding proteins that were detected as high-confidence (BFDR ≤0.05) interactors. Two of the inherently distinct groups of NS-associated proteins representing chromatin modification (blue) and DNA damage response (gray) are highlighted. Interactions in the presence or absence of infection are shown.(XLSX)  Click here for additional data file
Genes (122): KRI1, ZNF326, RRS1, FXR2, NIFK, RAE1, HNRNPUL2, DIS3, RSF1, EBNA1BP2, PYCR2, NUP98, NKRF, KIF2C, RSL24D1, DNAJB6, MRPS18B, DDX39A, MKI67, BAZ1B, NAA10, G3BP2, MRPS26, MSI2, SRPK1, KIFBP, BAZ1A, STAU1, USP36, MDC1, MRPS5, MACROH2A1, NUP62, ZC3H11A, KARS1, SFXN1, CTCF, EIF2S2, RBM14, FANCI, MCM3AP, HYOU1, YBX3, AHSA1, NUP42, RALY, NUP58, USP10, SAFB, CNBP, DNAJC9, MRPL28, SRSF9, TECR, HSPA1B, MRPL15, RBM28, POLR2E, UTP18, UHRF1, BMS1, TRIP12, MSN, IMMT, PABPN1, NXF1, YTHDC1, SAP18, DDX24, SSRP1, NAT10, TOP2A, SUPT16H, NSUN2, PWP1, CDCA2, STOML2, ABCE1, POM121, CDKN2A, NUP93, SAFB2, GLE1, SURF6, REXO4, FMR1, POM121C, BAZ2A, EIF2S1, CCDC86, RBM34, TTN, ACIN1, MRPS31, RSL1D1, SMC2, IGF2BP1, DDX20, CHTOP, UBE2N, LTV1, SON, NOL8, MAP1A, PHF6, ZNF280C, SUPT5H, YTHDF2, ABCF2, AIMP1, DYNC1H1, NUSAP1, MTF2, DDX27, DDX54, DDX19A, DDX56, DDX39B, MRTO4, NUP54, AHCTF1, SMARCA5

Column: ppat.1010353.s009.xlsx-unfiltered-Unnamed_4
Caption: shown by our BioID data, CPV NS2 is associated with MDC1 (Fig 2 and **S3 Table**)  Unfiltered NS2 BioID data.Unfiltered SaintExpress-analyzed BioID data used in this study. For each identified prey protein, the average spectral count in infected and noninfected samples are shown, together with BFDR values that are later used for filtering the dataset. Interactors representing four distinct functional groups are colored accordingly: chromatin modification (blue) and DNA damage response (gray).(XLSX)  Click here for additional data file
Genes (2019): TPD52L2, GRIA4, PASK, ANXA2, MRPS18B, TRIM50, NDUFS2, DYNLRB2, MAP4, TATDN3, DKC1, RPL8, PEX14, ACTR3, NUDT5, MBD2, LRRTM2, HNRNPA1, PSME3, NSD2, ELP1, SF1, DCTN4, OGDHL, SF3B1, RASSF8, HECTD4, ZZZ3, EPB41, ZRANB2, CARMIL1, RSBN1L, MAP3K14, RPL36, RPL22, LLPH, C9orf50, EHBP1, CCDC66, STK10, NXF1, ARID3B, KIF20A, TAF4, JHY, NAA16, ALKBH5, YARS1, PRRC2A, MYL12A, JADE2, CKAP2, HUWE1, CKB, LRRFIP1, AKAP17A, ZNF676, TCEAL9, ALB, ZFP91, IPMK, GLE1, TP53, JPT2, EIF2B4, HSPA8, ARID3A, VCP, DNAJA3, EXOSC9, GTF3C1, LRWD1, STRAP, ZMYM1, TRIM29, RPF1, DNAJB1, ZNF207, RPL10, GOLM2, H2AC4, DDX52, HNRNPUL1, HDAC5, EZR, UTRN, DHX30, TPI1, RPL39, PC, PYCR3, NUP58, H2AC6, IMMT, YEATS2, LMNB1, ADNP, RPS20, SEPTIN7, INSR, PUS7, CHERP, G3BP1, DHRS12, WDR44, SRSF3, RSPH10B2, HADHA, SKIC3, ANKS1A, DNTTIP2, GAPVD1, TPM4, RAD54B, ABRAXAS2, PCM1, CCDC38, CPNE1, PTCD3, MRTFB, CWC15, SSRP1, DDX1, SIGLEC16, DHX9, SRPRA, KRT10, CARS2, QSER1, CAST, MRPL2, NUP93, NELFE, ABO, TARBP2, SF3B3, GPR37, PSMB5, RBBP4, MIS18A, ZFP62, PRMT9, WDR82, ARFGAP1, COPS4, BRD3, ZKSCAN4, NLRC5, CDC26, ZCCHC8, EEF1A1, CHD4, RBM22, ADSL, BRD4, DCTN2, KRT14, SNRPD3, RPL7L1, EIF2S2, MRPS30, MPDZ, BTF3, TPX2, GNL3, PHF10, EIF4B, RPL23, TUBG1, SHTN1, RPL29, UTP18, TPD52, YTHDC1, LTV1, NOP58, PRDX3, FHIP2A, PSMA1, HSP90AB1, RYR3, PLS1, CNTLN, FAM120A, GPKOW, CRK, DLD, TOE1, SMARCA4, H2AC12, DCP1B, EIF2S1, TRIP6, PRMT1, COPS6, BAZ2A, VPS26A, PSMD1, MCM2, AURKAIP1, KIAA1143, RPSA, AK6, KTN1, SRP68, XYLT1, HSPA4L, VSX1, RPL18A, RPL6, ZNF146, MGA, FANCD2, GPRIN1, GZF1, ATP2B3, ALYREF, MORC3, WDR70, ESF1, ABCB11, YBX1, CSNK2B, CCT7, TUFT1, GATAD2B, PHEX, KRR1, CCDC138, SUB1, RPLP1, ZNF134, MRPL41, SMC4, PAPOLA, PSMC5, SLU7, UTP23, MRTO4, PRPF3, FXR1, PGRMC2, PDLIM5, UBA2, RPS28, PGAM5, FASTKD2, PHF6, CHLSN, SMNDC1, OBI1, TOMM22, DSP, EML4, TRIOBP, NOP53, TLN1, TOR1A, RAB5C, RAD21, SMARCA1, FBXO45, BUB3, CDK7, RIF1, SEC31A, HSPA5, SLC12A2, RB1CC1, STAU1, H2BC11, RPL13A, AKAP8L, UXT, NCK1, NUP107, NDRG1, MYH9, DDX39A, MSH2, TBL1XR1, MYCBP2, HMGN2, RAI14, NCOR1, EIF2A, CWF19L1, YWHAZ, TP53BP1, SNAP29, PSMA2, BLTP3B, PSMD3, ZMYND8, CCDC12, TASOR, LSM12, RPAP3, RPN2, RBM20, SFXN1, HBS1L, NSRP1, KIF26B, ANKRD26, THOC2, SCIN, GNB1, RFX1, RBM26, MAGED2, TBC1D32, AP3D1, TOP1, ASPM, DICER1, MCM3, RBM28, BAG2, RPS3, MCCC2, RANBP2, MED1, REXO4, CHD5, TMEM41B, CDKN2A, ZNF512, CHTOP, DNAAF10, CDC42, BAZ1B, UCKL1, UBE2D3, GRWD1, DDB1, HNRNPF, DOCK5, TUBB, ZC3H11A, RPL10A, GMPS, CENPE, ACTG2, MED17, MRPS7, TBCB, ARPIN, GAPDH, RPA1, SRPK1, SEC13, ATP5F1B, HCFC1, HRH4, AGPAT1, RALY, WRN, USP7, RIOK1, CALU, IGF2BP3, UBTF, MRPL14, TUT7, KARS1, ELP5, CWC27, SH3GLB2, PPP1R12A, RRP1, MASTL, SPOUT1, SAP30BP, NMT1, ZNF687, RAB1A, SLC25A10, RPL19, VCPIP1, RABL3, MAP2K1, PLS3, CYBA, AAR2, GTPBP4, DHX35, QRICH2, KIF2A, STRBP, DNAJC9, CSTF3, MRPS34, ANKRD63, SMARCC1, ACTR1A, EML1, PSMC3, ADD3, GTF3C3, SUPT4H1, COPG1, MED13, ATP2B1, EIF3G, IRF2BP2, PRDX6, USP16, ZNF12, ASH2L, PSTPIP2, UNC13A, FRG1, PSMB6, EVPL, PCNT, HNRNPM, DNAJA1, SPEN, NOP16, NRBF2, TECR, ACSL3, RECQL5, AHSA1, KIF4A, MCM5, TUBB2A, DARS1, RRBP1, ZC3H12B, ZC3H15, SYNCRIP, PBRM1, CAPZA2, SQSTM1, U2AF1, COL12A1, PPP1R10, NR3C1, NAT10, RPS14, LRRK1, GEMIN6, GTF2H1, PPP2CB, TRMT1L, GLYCTK, CTCFL, AHCTF1, TP53BP2, RBBP6, GTF2A1, CFL1, ERC1, ADCY3, KPNA3, CSNK2A2, RNGTT, SAFB2, ZNF280C, ARFGEF3, RPLP2, GPATCH11, MRPL23, NPM3, CCT8, LSM8, ZYX, GIGYF2, PTPRJ, EBF4, PRPF4, HAGH, NOP56, KIAA1671, TAF1, DDX18, POLR2B, PPIA, DMAP1, SIN3B, SNX1, TAF1L, TUFM, ATF1, RPL24, ZNF585A, ANK3, GLYR1, ANKRD28, EIF4H, SPAG9, RABEP2, CEP170, CCT6B, QRICH1, CFAP46, MOV10, AIMP1, SETX, CCT3, CCP110, RPS17, RANGAP1, RNF2, HSPH1, SUGT1, SF3A1, PCCB, EMSY, PKN2, RPL32, LASP1, NUSAP1, MDC1, KRT2, USP11, KPNA4, TSLIG3B, SLC2A1, LARP1B, SLFN14, GTF2A2, MTOR, PPA1, RAB6A, COXFA4, PPP1R13B, F7, MYBBP1A, MRPS27, ADAR, RBM27, MAP7, RBM17, DDX4, STMN1, REPIN1, RCN2, RSBN1, PRKDC, SLC25A6, SYF2, CNBP, RPL12, WAPL, HSPE1, G3BP2, LRP8, ZNF292, MRPS2, CSTPP1, MRPS25, RPL27A, PLK1, ZNF771, PMS2, ATG2B, PSIP1, POGZ, UHRF1, GAB1, SLC25A3, FANCI, HP1BP3, EP400, REPS1, ADD1, SSB, TNPO1, TRIP12, POLDIP3, GPI, ELOA, TUBA1B, HERPUD1, HIRA, PLEKHA5, TKT, KIF5B, SRSF7, APC, RB1, PQBP1, ASF1A, RPS7, PCF11, ACTBL2, RELA, ZNF503, CDK13, SNRPD2, DDX46, CDV3, HSPA4, DOCK7, PFKP, MRPL28, TRIP11, NUDC, ZKSCAN3, ZSCAN18, MARCKS, UTP14A, ZNF638, UNK, ZC3H4, PPIL3, MATR3, HNRNPH3, USP36, PARP1, ENTPD8, TDRD6, MBD4, ANLN, MYO1B, SLC1A5, CCDC178, PA2G4, DYNC1I2, MBD1, NELFA, ST14, SFPQ, LARP7, ANKRD17, HNRNPA2B1, AUTS2, GLUD1, EEF1B2, TNIK, NACA, RPS12, SHMT1, TACC2, U2AF2, RPS9, UBA1, ESYT1, NYNRIN, TARDBP, MTDH, APOB, MAZ, PFN1, TTC28, RPL28, CLTB, ZC3H14, HEATR1, PAK4, ADAMTS15, DCP1A, AGBL3, C1orf116, ESYT2, PSMD4, MCM7, SRPK2, SKP1, AKT2, OTOL1, RPRD2, ZNF700, RCL1, DNMT1, FSAF1, ATP1A3, CUEDC2, SMC2, POLR2H, CD2AP, AFF4, PYCR1, ABCC6, MAD2L1, TTN, OSBPL2, WNK1, FCHO2, HYOU1, ILKAP, RPN1, DYNC1LI2, ABCF1, UBE2N, ZNF485, BZW1, CAP1, LEMD3, DYNC1LI1, WDR46, ZNF318, UBFD1, KRT82, MTA2, WDR12, MADD, NUP98, SNU13, TRAPPC10, ATXN2L, KRT5, RFX7, SEPTIN9, CARF, YWHAE, TRIR, USP39, ATF7IP, FMR1, TSR1, MFAP1, IPO9, PRDX2, N4BP1, SFSWAP, ADHFE1, MPHOSPH6, VCAN, CEP131, MAGOH, KIF23, MRPS16, DHX37, H3C15, TLE5, RHOT2, REV1, TCF25, SAP18, ASF1B, TSFM, CACUL1, DCTN1, DSG2, CDK2, MAP4K4, RPL18, MRPS26, POLD2, CORO1C, PIH1D1, CEP85, IGBP1, MRPL3, USP10, PUF60, DRG1, TRIP13, HMGB1, TUBB6, EIF4G3, EIF2S3, PPP1CC, PLEKHA1, MMP28, RPS15A, CCT4, TOX4, DDX17, CLASP2, AKAP1, CHD8, DBT, ENSA, SBNO1, EIF4E2, PLEC, VPS52, RRP1B, EHHADH, HNRNPA3, AXIN1, H2AC21, PARK7, RTCB, NIFK, LRRC40, CLMN, MYO9B, CDC123, LARS1, KNOP1, CPSF7, CCAR1, CUX1, ZNF45, RTTN, NUP50, DDX50, ZC3H18, CASC3, BAG3, AP2M1, DNM1L, GADD45GIP1, SKA3, POM121C, TAF10, TMEM33, ACIN1, PAAF1, PGAM2, TES, HRNR, CDK9, RPL3, PCNA, PHB2, TMF1, ARHGDIA, SURF6, RPS27L, EEF1A2, RPLP0, FAM161B, KHDRBS1, ALMS1, MACF1, CCDC86, ASCC3, HAT1, DHX29, BAZ1A, FNBP1L, HSPD1, RPL30, ELOC, PPP2R5A, COPB1, PAF1, STOML2, RBBP7, KPNA1, FYTTD1, EIF5, CENPC, WARS1, PGAM1, TLE3, CHMP5, SPAG5, SRRT, BMS1, ELOB, GDPD3, ZWILCH, IGF2BP1, PRRC2C, KDM3B, DPYSL3, ETF1, RUVBL1, ENAH, RPL35A, COPA, SPTBN1, CDS2, ZMAT1, TACC3, LYRM7, CDKL5, TACC1, FRA10AC1, TBR1, SNRPE, RBM10, CAPRIN1, IRS4, SAFB, IK, JMJD1C, NSA2, H4C1, PRPF8, YTHDF1, ACACB, RAI1, RRS1, PTMA, MSN, TNRC6C, EFTUD2, GTPBP1, DNAJB8, EIF4A1, FLNA, PPIG, MBIP, DDX19A, C10orf88, NUMA1, H3C1, NAA50, SET, RPS26, SERBP1, UPF3B, MAGED1, PPP4R2, ALDH1A2, EDF1, RPS25, SLC25A5, CNN2, GNL2, BRAP, ENO1, IGSF22, C1orf35, KAT14, PSD, CCDC6, TPM3, SCML2, CEP55, DLST, DNAJA2, GCN1, DIDO1, RPL13, LDHB, EIF3F, EPB41L3, ZBTB33, COPS8, RBM33, MYO9A, SEC23IP, AIDA, SMC6, ST13, KMT2D, MYO15A, TBPL1, HNRNPAB, MRPS17, KIF22, CSTF2, TCP1, BRIX1, CLNS1A, DDX24, IFT74, TUBAL3, HNRNPU, PTPN1, NCOR2, CTSV, HNRNPD, PRR14L, SSR4, DPYSL4, POLH, SCAF4, AAK1, EDC3, MCRIP2, CD2BP2, ASAP2, WFS1, PSME3IP1, LENG8, SKIC8, AREL1, MAP1B, SMCHD1, TAF7, C1orf52, MDN1, SRRM2, POLA2, AKAP12, PHF21B, TOP2B, AP1M1, GTSE1, KIF1C, RPS19, DDX23, RPL11, KMT2A, SIK2, SMARCC2, NSD3, HMG20A, COL2A1, MDH2, POLQ, PRMT5, SNRPA, KPNB1, MRPL1, RPL26L1, GGA1, NLRP10, AASDHPPT, TMTC3, SLK, POM121, SBSN, DDX21, PPP4R3A, RPS8, RPL38, KIF2C, CTDP1, AIMP2, EPS15, ZC3H13, RAB21, PPP4C, NOL8, GNAS, NOLC1, ASCC2, RING1, PES1, ZNF248, SRSF2, FUS, RRP8, NOC3L, GOLGA6L9, HDAC1, STT3B, OSBPL8, UBAP2, UBLCP1, NTN1, CPSF6, IQGAP2, GSE1, SNW1, MYO6, LSM14A, RPL26, POLE, XPOT, DIAPH2, NHLRC2, CCT5, SCAF1, SH3KBP1, KRT19, NUP62, CBX2, PPAT, PRKAG2, PCCA, ZHX3, UBXN1, HLCS, CEP41, SMARCB1, H1-10, DRC4, KPNA2, SATB1, PCNP, YTHDF3, ST6GAL1, SNRNP200, EXT1, ATXN2, AP3S1, SERPIND1, EHMT1, GPATCH4, DPYSL5, CCDC137, GTF2I, USP15, HBA1, SLC3A2, PDCL3, MRPL47, STT3A, SNRPC, CNOT12, DLGAP5, ATRX, RAN, LYAR, PWP1, CLTA, SEC16A, ATP1A1, CYFIP2, DCAF7, PFKL, PSMC2, PHRF1, RPS16, ARHGEF12, MRPS9, NUP42, DSN1, TPR, SRSF6, MEPCE, SIN3A, TNIP1, RBX1, GART, UBR4, TNRC6B, NSF, HSPA9, CFDP1, RAD50, KDM1A, DPYSL2, DDX39B, PLXNA3, NUP155, PRSS35, RBM39, MRPL24, DDX27, COL9A1, STEEP1, PSPC1, MTHFD1, RPA2, MAGI2, CMTR1, HK1, GRIPAP1, SMAP1, SPART, SLMAP, VAV2, EEF1D, BRIP1, CXXC1, IQGAP1, CACNA1I, MRPS18C, UNC45A, RARS1, HDLBP, SRCAP, CIT, PAICS, LAS1L, BBS9, PRDX1, NUP88, CDC37, UBAP2L, TFG, RFLNB, KIF11, SNAP23, PPIL4, EPRS1, UGT1A5, NCOA7, SLC25A13, XPO5, UTP11, ZFHX4, MRPS14, EFCAB13, CASQ1, EFCAB7, HTATSF1, NIP7, C9orf78, CFAP20DC, PRPF19, ZNF622, FAM184B, YME1L1, ATPAF1, PCBP2, SNIP1, PLD1, NPM1, SF3B4, GRSF1, TUBGCP5, RBM14, POLD1, ADH7, COPG2, TRIM21, BCAS2, RPL4, RPL21, EMD, PPP6R3, DGCR8, POLR3E, RPL34, VARS1, ORC2, CRMP1, PRKCI, SUGP2, ELP4, ACLY, GPATCH8, HNRNPLL, GPS1, RPS23, CAPZA1, RALBP1, ACACA, EIF3B, DDX10, DIAPH1, TAGLN2, MAP2K3, MYH10, ZBTB35, NAP1L1, DEF6, NIPBL, EHMT2, PABPN1, SON, TRMT112, GPATCH1, ACTB, GIT1, ERBIN, SETD1A, FRMPD3, CNP, NUP54, PPP2R2B, ITSN2, CABIN1, INCENP, H2AC1, GBF1, RBM34, CYP2C9, POP1, SRP14, PPIAL4A, SBDS, SLC25A1, TRAFD1, XIAP, ATAD5, HSPA1B, NPLOC4, SRSF1, NONO, MACROH2A1, CKAP5, IPO7, INPP5F, CLTC, ARFGAP2, ARHGEF19, SPR, MYH6, RAB13, DNAJC17, KIF16B, SRRM1, KLC1, CHMP2B, MRPL4, NSUN2, ANO2, CUL4B, PFDN5, PFDN2, EIF5B, MKI67, RPS11, KIFC1, SART3, ABCD3, ZNF283, DCAF5, CIAPIN1, FAM50A, RPL9, RPF2, VAPA, SRSF4, ZC3HAV1, JPT1, TSNAX, RPL17, ATAD2B, DSCAM, DHX36, SEPTIN8, DIS3, NASP, PRRC2B, TRA2A, SDCBP, UPF1, RPS24, PDZD2, PLRG1, PPP1CB, CEP350, C11orf98, SF3B5, PDIA6, TMEM38B, EIF4G1, ACTR10, DDX54, NUP133, RPL35, POLR2C, AGTPBP1, WDR33, SEPTIN11, HSD17B4, LIG1, BIRC6, LSM2, ZNF598, PRKAA2, THRAP3, LANCL1, LIMA1, MCF2, ARHGAP21, WIPI2, ZBTB9, RTRAF, SLC39A7, SF3B2, ABCB10, MRPL49, YY1AP1, ZNF217, ZFR, ZMAT2, PRCC, BICRA, RPS4X, RPL7A, RBMS1, H1-2, MRPS35, NFKBIE, BOD1L1, MRPL12, CSNK1E, NME1, ARF3, DHX8, CNOT1, NUDT21, CHMP4B, SACS, FXR2, EIF4E, ECH1, AFAP1L2, TRIO, CLINT1, PTPN11, TIPRL, TWF1, COPE, LUC7L, RSL24D1, DIABLO, NOS2, HNRNPC, UFD1, PINX1, XRCC5, SH3PXD2B, SRSF10, MRPS6, DLG5, HNRNPH2, CDCA2, POLR1G, TMPO, PPID, IGF2BP2, VTA1, MAP3K13, ATP2A2, GEMIN5, MAPRE1, CAMK2D, RBL1, HOXC5, PDAP1, PPP1CA, DNAJC8, HNRNPK, RPS18, SNRPF, VBP1, DPY30, PARP4, BTG3, CACNA1F, NDUFS3, LIMD1, TUBA1C, SSR3, YTHDC2, RBBP5, CDC27, EIF3A, BRF1, RPS6, PIGK, VIM, HLTF, NOPCHAP1, PABPC4, NUP205, TAF6, U2SURP, NMD3, NCAPH, CCDC124, UBE2E1, XAB2, ZNF326, SYAP1, ZBBX, MCAM, CIP2A, TRIM25, DYNLL1, STAT3, SH3PXD2A, PHACTR4, XRCC6, CANX, PSMC4, YWHAB, KNL1, RPS10, ZC3H7B, CTPS1, WDR43, GGACT, EPB41L2, EIF3C, HADHB, RPL31, DVL2, YBX3, ILF3, PEG10, CCT2, ZMYM3, PPM1E, EIF3I, CCAR2, TUBB2B, TRAP1, FUBP1, RCOR1, PUM3, PPP6R1, DDX5, GPHN, C1QBP, RABL6, PAWR, ZNF512B, ARFGEF1, TDRD15, RYR2, GRAMD1A, BASP1, HSP90B1, HAUS6, CRYBG3, RPS27, SYMPK, MRPS5, GGCX, AMPD3, IDI2, H1-0, ACTC1, CORO1B, ZNF527, RAE1, USP20, NEMF, IPO4, TNPO3, ARTN, NOL12, SUPT16H, SRSF11, LBR, ARF4, ARID2, HDGFL2, STAT1, CHD7, FUBP3, CLIC4, H2BC17, HSD17B10, CAD, PSMC6, HNRNPH1, SRSF9, BABAM1, WASHC2C, WWOX, TRIM9, CCNK, UNC13B, RBFOX2, EXOC5, KRT9, WRNIP1, PASD1, FARSB, RANBP1, PXN, HDGF, MRPL13, SAE1, NUCKS1, ADRM1, PHF8, SUZ12, ARCN1, SKIC2, GEMIN4, FBL, SNRPA1, RPRD1B, NT5DC1, SRFBP1, ISYNA1, CBX3, TXLNB, KCMF1, BLM, TCOF1, SNX3, DAP3, URI1, UTY, DVL3, LTK, KIF5A, MARCKSL1, PPM1F, ASPH, NOMO3, PCBP1, CNOT3, RPL5, PTK2, COTL1, NUB1, TJP1, PYCR2, RIOX1, EIF6, KMT2B, WBP11, NANS, LSM11, SNRNP70, TUBB4A, EXOSC3, PLIN3, MSH6, HSP90AA1, MSANTD2, SMARCD2, SPECC1L, ZMYM4, PGD, IGF2R, PPIL1, RNPS1, NAMPT, NUP214, GPALPP1, KHSRP, XRN2, PAK2, HDAC2, CKAP4, CPSF4, CBX8, MROH1, SPDL1, XRCC1, DNAH17, RAB10, ARID1A, GSPT1, PCMT1, RBM25, FHL1, PYM1, ALDH18A1, PARD3, MRE11, DDX56, OGT, ATP5F1A, NOL11, H2BC12, PMFBP1, COPS9, KRT1, CNN3, SMARCA5, UPRT, UBE2M, ABCG2, NEB, DDX42, EBNA1BP2, H2AZ1, DDX3X, SPC24, CHST14, MACROH2A2, RAB3GAP2, KEAP1, SRP72, ATL2, SMN1, WDHD1, RBM41, KRT8, MCRIP1, COIL, LARP1, CCT6A, BCOR, YWHAG, MCM3AP, PABPC1, DNAJB6, MRPL15, NOX5, GNPTAB, EXOSC4, SUGP1, MORC2, CDC5L, BCLAF1, CIC, ADAM17, RPS3A, COPZ1, HELLS, USP9X, MAJIN, PDCL, NAA10, PLCH2, ANKHD1, STS, ATAD3A, LPP, KRI1, ASH1L, CIZ1, GDI2, EIF3J, HNRNPR, EEF1G, PDCD11, FAM107B, HCLS1, ZFYVE16, EIF5A, DNAH14, SUPT5H, RPS15, CACYBP, MDM4, YTHDF2, SUMO1, EDC4, AFDN, GTF2F2, FASN, EXOSC10, PTBP1, MTAP, NAP1L4, BCL9, CTCF, DYRK1B, SND1, ARF5, MYO5A, DOCK1, EEF1E1, NID2, CALR, YLPM1, PSMD2, NGDN, KIFBP, PRPF38A, CSNK2A1, SNRPB, AHNAK, RPL27, SPATS2L, DYNC1H1, RPL7, AHSG, PPIH, ING3, BUB1B, MRPL43, NUMB, HNRNPA0, DDOST, FLNB, TBCE, KDM2B, HEATR5B, BPTF, CDK1, POLA1, GATAD2A, CTTN, BACC1, EZH2, FKBP4, ZNF154, MAP7D3, PWP2, SMARCE1, POLR2E, BOP1, NOP2, PHAX, TMED5, ERH, KPNA6, SEC22B, MCM4, SIRT1, MAT2A, RPL37A, HDAC3, DNAJC21, TOP2A, MARK3, BRCC3, H1-4, EIF3D, SNRPD1, EFHD2, RACGAP1, IARS1, XRN1, ILF2, RPL37, ABCF2, NUP35, LUZP1, ZEB1, MPRIP, MRPS31, RSF1, OSBPL9, SERPINH1, CALD1, CCNT1, CDH8, SUMO2, ZNF883, HERC2, RPL23A, CCDC18, MBD3, ZNF316, NKRF, ERAL1, MAPRE2, CRACD, MRPS22, RANBP3, SF3A2, MRPL30, TAF15, NUP153, EIF4A3, HNRNPUL2, CDC23, ITSN1, RPL15, MSH3, RSL1D1, EPS15L1, FAU, SEC23B, PRSS1, ZNF678, ZNF232, ACOT9, RDX, FOCAD, TUBA1A, PPM1G, WDR11, TANGO6, NUP188, CCDC81, CDK12, ALDOA, TIMM44, ABI1, GSDMB, CCDC50, ARHGEF1, SLC35F6, LYPLA2, PHGDH, AHCY, PALM2AKAP2, TRIM42, LEO1, EIF4G2, TIMM50, PRPF6, MOB4, CPSF2, RPS5, OBSCN, FARP1, WASHC4, TBC1D5, PPP1R2, RAPH1, EIF2B5, SENP6, PRPF40A, NUFIP2, EXOSC6, GTF3C5, PSMC1, DHX15, HIVEP2, SART1, SLC4A1AP, SOAT1, IFIT5, DDX6, GSTO1, CFAP74, GLIS1, PHB1, PFDN1, NUDT1, PHF3, SRPRB, TAF5, MYL6, DCD, H2BC5, MCMBP, WDR7, SF3A3, SAR1A, CENPV, RPP30, ZMYM2, CHAMP1, RPL14, PCSK6, PPAN, ACOT1, KLHL2, TCERG1, RPS2, CEP290, ABCE1, LIN54, NCOA6, GIGYF1, MECP2, FIP1L1, PFDN6, FTSJ3, EEF2, SP3, PSMA7, UBE2O, CPSF1, TFDP1, NOP10, DDX20, ELP6, NEK9, SMC3, NME2, NME8, BLTP3A, RACK1, HNRNPL, RBMX, RRP12, LRBA, MRPS11, CBLL1, TUBB4B, C1D, MSI2, ANKMY1, CACTIN, CHORDC1, TRA2B, ZFP3, ZNF181, NCBP3, DNAH5, SMARCD1, CAPZB, MTREX, GTF3C2, LSG1, YY1, HINT1, NEBL, CAMSAP1, SNRNP40, STIP1, SLC16A1, CSDE1, PAXBP1, ACTL6A, RPAP1, CNOT2, DHCR7, CYFIP1, ARHGEF2, EXOC3, MYL1, PKM, SYNRG, CCDC43, DST, PNN, RRAGC, WDR5, COPS3, TBC1D15, MTF2, RPS27A, ANHX, HGS, RPL36A, TRIM28, CPSF3, IPO11, TARS1, SAP130, PDCD5, NUCLEOLIN, FAT2, PRUNE1, COG1, PDLIM1, RYR1, MCM6, MCCC1, FAM13A, POLR2A, SDE2, MRPL44, DBNL, ELAVL1, PDGFRA, RUVBL2, MRPL58, RPS13, AIFM1, DNAH8, TANC1, BRMS1L, SMC1A, RBM15, PSMB4, ANKRD13D, TJP2, CDC73, SARNP, DPF2, MAP1A, YWHAQ, THOC6, TMC5, ACSL4, DUT, SRP9, GNL3L, BLVRA, ZNF148, MTA1, LIMCH1, ELL
